Source: Rummagene, which extracts columns of genes from supplementary tables. Genes are given as human symbols even where the study used another organism, and not in the table's order.

Genes (28): AGTR1 ALOX5 ANGPT1 ANXA5 APOE BCL2L1 CALCA CCL2 CX3CL1 EDN2 ENG FASLG FN1 ICAM1 IL3 IL7 KLK3 MMP1 NOS3 NPPB OCLN PDGFRA PGF PLAT PLAU SELL SOD1 TGFB1
Column: 13287_2018_Article_1021.nxml--Gene_symbol
Caption: as infiltration as compared to untreated endothelial cells (Tables 2, 3, 4, 5, and **6**)  DBMSCs effects on genes involved in endothelial cell (EC) biology. THUVEC (HUVEC were cultured with 100 μM H2O2 for 48 h). TDBMSC (HUVEC were cultured with DBMSC and 100 μM H2O2 for 48 h)ANGPT1AGTR1ALOX5ANXA5APOEBCL2L1CALCACCL2CX3CL1EDN2FASLGFN1ICAM1IL3IL7KLK3MMP1NOS3NPPBOCLNPDGFRAPGFPLATPLAUSELLSOD1TGFB1ENG

Genes (6): ACE ADAM17 CAV1 IL6 NPR1 VEGFA
Column: 13287_2018_Article_1021.nxml--Gene_Symbol

Paper: PMC6202803
